Paper: PMC10107192
Source: Rummagene, which extracts columns of genes from supplementary tables. Genes are given as human symbols even where the study used another organism, and not in the table's order.

Column: ANIE-62-0-s003.xlsx-ANOVA_significant_hits-Unnamed_0
Caption: Supporting Information  Click here for additional data file
Genes (279): OXCT1, ANXA5, HSPA4, RPSA, COLGALT1, MAPRE1, PLEC, CALD1, PFN1, CBX3, HSPD1, ATP2A2, RPS4X, RUVBL2, ACADVL, UBE2M, CKAP4, EEF1B2, ACACA, DHX15, CCT2, HLA-A, PRDX6, RPL13, HSPA9, BUB3, RPL3, RPS5, RDX, FKBP10, PTGES3, CCT4, HNRNPU, SEC22B, PGRMC2, DCD, HSPA5, EEF1G, BZW1, PFKP, UQCRC2, RAP1B, ATIC, ACTG1, ILF2, PABPC1, UGDH, FSCN1, ATP5F1A, TUBA4A, RPS3, ILF3, CBR1, TALDO1, KTN1, PLS3, UQCRC1, EIF4G1, YWHAB, SERPINH1, PRDX4, EZR, LRPPRC, RPS11, SYNCRIP, YWHAG, PPIB, DDOST, KCTD12, GSTO1, PLA2G4A, FICD, MDH2, NUCLEOLIN, MCCC1, KPNB1, FLNB, ERH, DSTN, HSPB1, EIF3G, RTN4, PRPS1, MTHFD1, EPRS1, IPO5, RPL35A, ATP5PO, MYL6, ASPH, DDX17, EIF2S1, TARS1, ALDH18A1, PSMD11, TRIM28, AHNAK, RPS21, TUBA1B, PSMA4, AKR1B1, PUF60, PGD, CPS1, EMD, PDCD4, EIF4H, RBM8A, SUCLG1, PDIA6, GALNT2, DSG1, DUT, CTTN, NUDC, TXNDC5, G3BP1, PSMA7, SND1, DLST, KPRP, SSB, HADH, MAP4, GDI2, TAGLN, RPS8, RPS16, ECHS1, HNRNPR, RPL12, RPL28, RAD23B, NNT, ARHGDIA, C1QBP, CCT7, RPL27A, ALDH7A1, LRRC59, P4HB, TCP1, SF3B2, PSMA6, RPL10, PRKCSH, IMMT, CLTC, RAB1A, RPL30, RACK1, CCT6A, CLTA, ACTR2, SLC25A3, PA2G4, RTCA, SARNP, CCT5, TFRC, PRDX3, SLC25A5, CLIC1, ACLY, SEPTIN7, HADHA, DDX39B, MATR3, LGALS1, IMPDH2, PCBP1, BCAP31, BAG2, VCP, APEX1, GNB2, MSN, NPEPPS, PAICS, NONO, PHB1, ATP1A1, EIF3B, S100A4, SLC3A2, RPS25, LASP1, VDAC2, RPL18A, MDH1, XRCC6, ELAVL1, IQGAP1, RPL6, KHSRP, YWHAQ, HNRNPC, MCM3, UBA1, SFPQ, HNRNPL, DDX5, CS, CAP1, HNRNPA3, TXNRD1, EIF4A3, PPIA, TPD52L2, PCBP2, PRPF19, MTHFD1L, HNRNPDL, GSTP1, CANX, HSD17B10, HNRNPK, RPL23, RPL34, NUDT21, PHGDH, AIFM1, TUBB4B, TRAP1, DLD, RPS6, RANGAP1, STIP1, FH, CAST, RAB7A, ASS1, RPS2, RPL11, SHMT2, CAPZA1, ERLIN1, ANXA1, PTBP1, TUFM, RPL9, GANAB, CCT3, PRDX5, CSRP1, ALDH9A1, AK2, NQO1, GSTM3, PDIA3, PLOD1, RCC2, GNG12, ANXA6, DDX21, CFL1, MCM6, P4HA1, PSMC2, IDH3A, SF3A1, PSMB5, PSMC5, VDAC3, PRDX2, RPS3A, PLOD3, HNRNPH1, PC, RALY, CCT8, COPB1, EIF3D, SLC7A5, FUBP1, HNRNPH3, YWHAE, RPS17, RPS9

Column: ANIE-62-0-s003.xlsx-N6-pAp4A_enriched_proteins-Unnamed_0
Caption: Supporting Information  Click here for additional data file
Genes (45): SSB, VDAC3, GALNT2, TCP1, ATP2A2, HNRNPK, PHGDH, RTCA, YWHAB, MTHFD1, KTN1, DDX5, SUCLG1, DSG1, CSRP1, SEPTIN7, PTGES3, EIF3D, EPRS1, CBX3, KPNB1, CLTC, LASP1, COPB1, ERH, RCC2, BUB3, KPRP, TAGLN, PLS3, MCM6, YWHAQ, IDH3A, SF3B2, ARHGDIA, ALDH9A1, MTHFD1L, PA2G4, TUBA4A, GNB2, TXNRD1, AKR1B1, SARNP, UGDH, YWHAE

Column: ANIE-62-0-s003.xlsx-N6-pATP_Cluster_4-Unnamed_0
Caption: Supporting Information  Click here for additional data file
Genes (26): EMD, ANXA6, RPL34, HLA-A, PFN1, HNRNPC, KCTD12, NUCLEOLIN, DLST, COLGALT1, RALY, RPL9, HADH, C1QBP, RPL23, PSMC5, MAPRE1, RPS6, NUDT21, ASPH, G3BP1, CAPZA1, HSPB1, RPL12, HNRNPDL, PDIA6

Column: ANIE-62-0-s004.xlsx-DAVID_Functional_Classification-Official_Gene_Symbol; ANIE-62-0-s001.xlsx-PANTHER_Upload_List-Mapped_IDs
Caption: Supporting Information  Click here for additional data file
Genes (48): TCP1, ANXA2, TXNRD1, SSB, IDH3A, YWHAE, SARNP, RTCA, KPNB1, ECI1, BUB3, HNRNPUL2, CLTC, TUBA4A, SEPTIN7, SF3B2, KPRP, DSG1, GNB2, ARHGDIA, EIF3D, ALDH9A1, PTGES3, MTHFD1, UGDH, AKR1B1, PLS3, YWHAB, MCM6, PHGDH, TAGLN, PA2G4, ERH, CBX3, SUCLG1, HNRNPK, GALNT2, COPB1, YWHAQ, DDX5, VDAC3, ATP2A2, RCC2, LASP1, MTHFD1L, KTN1, CSRP1, EPRS1
